Paper: PMC8274243
Source: Rummagene, which extracts columns of genes from supplementary tables. Genes are given as human symbols even where the study used another organism, and not in the table's order.

Column: mmc2.xlsx-Table_S0-Unnamed_3
Genes (89): ADA ADGRG1 ANGPT1 ANGPT2 ARG1 CA9 CASP8 CCL13 CCL17 CCL19 CCL2 CCL20 CCL23 CCL3 CCL4 CCL7 CCL8 CD244 CD27 CD274 CD28 CD4 CD40 CD40LG CD5 CD70 CD83 CD8A CRTAM CSF1 CX3CL1 CXCL1 CXCL10 CXCL11 CXCL12 CXCL13 CXCL5 CXCL8 CXCL9 DCN EGF FASLG FGF2 GZMA GZMB GZMH HGF HMOX1 ICOSLG IFNB1 IFNG IL10 IL12RB1 IL13 IL18 IL1A IL2 IL21 IL33 IL4 IL5 IL6 IL7 KDR KLRD1 LAMP3 LGALS1 LGALS9 MMP12 MMP7 NCR1 NOS3 PDCD1 PDCD1LG2 PDGFB PGF PTN TEK TGFB1 TNF TNFRSF12A TNFRSF21 TNFRSF4 TNFRSF9 TNFSF10 TNFSF12 TNFSF14 VEGFA VEGFC

Column: mmc2.xlsx-Table_S1-Unnamed_1
Genes (17): ADGRG1 CCL8 CD244 CD8A CRTAM CXCL10 CXCL11 CXCL9 FASLG GZMA GZMB GZMH HMOX1 IL18 KLRD1 LGALS9 TNFSF12

Column: mmc2.xlsx-Table_S2-Unnamed_1
Genes (11): CCL7 CD27 CD28 CD70 CRTAM CXCL1 CXCL5 CXCL9 IL7 LGALS1 PTN

Column: mmc2.xlsx-Table_S4-Unnamed_1
Genes (30): CCL13 CCL17 CCL19 CCL8 CD244 CD28 CD4 CD40 CD40LG CD5 CD83 CD8A CRTAM CXCL10 CXCL11 CXCL13 CXCL9 FASLG GZMA GZMB GZMH HMOX1 IL18 KDR KLRD1 LGALS9 MMP12 NCR1 TNFSF10 TNFSF12

Column: mmc2.xlsx-Table_S5-Unnamed_1
Genes (83): ADA2 ADIPOQ AFM AGRN AKAP12 AMBP AMY2A ANG ANGPTL6 BMP1 C6 CCN2 CD1C CD58 CDH19 CDH2 CDON CFHR2 CHI3L1 CHL1 CPB1 CPB2 CRHBP DAG1 DDT EPHA1 ERAP2 EXT1 EXT2 F13A1 F5 F9 FAM3C FAP FGG FTL GDF2 GFRA2 GGH GHR GP1BA GPD1 GPX3 GSN GSS GUSB HABP2 IL13RA1 IL1R2 IL1RAP INHBC LDHB LIPG LMNA LRP1 MANBA NCAM1 NDST1 NPPA NUCB1 OGN OLFML3 PABPC1 PDCD1LG2 PDCD6 PLS3 PNLIP PRSS1 PRSS23 PSMB7 PTGDS PTPRZ1 RECK ROBO1 SERPINA6 SERPING1 STAB1 THOP1 TNC TNN USP14 VAT1 VTN

Column: mmc2.xlsx-Table_S6-Unnamed_1
Genes (15): CASP8 CCL13 CCL19 CCL2 CCL3 CCL4 CCL7 CSF1 CXCL10 DCN FASLG HGF LGALS1 MMP12 TNFSF14
